Paper: PMC4100687
Gene lists read by software from the paper's tables and supplementary files (Rummagene). Names were converted to human gene symbols, whatever the organism studied; row order is not kept.

Column: v1.xml-Table_1-Main_function_stage
Genes (16): GATA2 GATA3 KLF15 KLF2 KLF3 KLF4 KLF5 KLF6 KLF7 KLF8 KLF9 SNAI2 YY1 ZBTB16 ZNF395 ZNF467
